Source: Rummagene, which extracts columns of genes from supplementary tables. Genes are given as human symbols even where the study used another organism, and not in the table's order.

Genes (7): SIRT1, SIRT2, SIRT3, SIRT4, SIRT5, SIRT6, SIRT7
Column: fphar-12-758320.nxml--Isoform
Caption: restricted to the cytoplasm (O’Callaghan and Vassilopoulos, 2017). They exert different activities, summarized in **Table 3**  SIRT properties in CRCSIRT1SIRT2SIRT3SIRT4SIRT5SIRT6SIRT7

Paper: PMC8645963
